Paper: PMC9701448
Source: Rummagene, which extracts columns of genes from supplementary tables. Genes are given as human symbols even where the study used another organism, and not in the table's order.

Column: v1.xml--Gene
Genes (23): ANXA11 BTNL2 CD44 CYP1A2 CYP2A6 CYP2D6 CYP2E1 CYP3A4 FZD5 GRHL3 GSTM1 GSTP1 GSTT1 HLA-DRB1 HLA-DRB5 SULT1A1 SULT1A3 SULT1A4 SULT1E1 SULT2A1 UGT1A1 UGT2B15 XBP1

Column: v1.xml-Table_2-Gene
Genes (19): ANXA11 BTNL2 CD44 CYP1A2 CYP2A6 CYP2D6 CYP2E1 CYP3A4 FZD5 GRHL3 GSTP1 HLA-DRB1 HLA-DRB5 SULT1A1 SULT1E1 SULT2A1 UGT1A1 UGT2B15 XBP1
